Paper: PMC6546756
Source: Rummagene, which extracts columns of genes from supplementary tables. Genes are given as human symbols even where the study used another organism, and not in the table's order.

Column: 41598_2019_Article_44733.nxml--Gene
Caption: Primer Blast and Primer3 Plus. The sequences of these primers are listed in Table **2**  Primer sequences for gene expression analysisASH2KMT2FMLL1MLL4MLL3MLL2SMYD1MLL5NSD2NSD3SMYD2SMYD3KMT2GJARID1AJARID1BJARID1CJARID1DFBXL10LSD1LSD218s rRNA
Genes (16): KMT2E, SMYD3, KDM5B, SETD1A, SMYD2, KDM5D, SETD1B, KMT2C, KMT2A, KDM1A, KDM5C, KDM2B, SMYD1, KDM1B, NSD2, NSD3
